Paper: PMC5199119
Source: Rummagene, which extracts columns of genes from supplementary tables. Genes are given as human symbols even where the study used another organism, and not in the table's order.

Column: MSB-12-901-s003.xlsx-Sheet1-Unnamed_3
Caption: (fold difference < 1.3; CV < 20%), indicating tight biological control of their levels (**Table EV2**)  Table EV2  Click here for additional data file
Genes (36): C3, CFH, SELENOP, F2, SERPINF1, CLU, C5, C1S, HRG, C1RL, GC, C1R, APOA1, TTR, KNG1, SERPINA1, ATRN, CFB, ITIH4, GSN, SERPINF2, APOA2, VTN, IGLL5, SERPINC1, AHSG, F5, SERPINA4, AZGP1, HPX, C6, ALB, AMBP, C8A, TF, KLKB1

Column: MSB-12-901-s006.xlsx-Sheet1-Unnamed_1
Caption: other inflammation‐related proteins (CRP, SAA4, ORM1, ATRN, and CFB) also correlated significantly with BMI (**Table EV5**)  Table EV5  Click here for additional data file
Genes (26): SAA1, C1QA, ORM1, C1QB, F2, CRP, CFB, C4A, SERPINA1, C8G, C4B, C8B, CFD, C3, SERPINA3, ATRN, CFH, C1QC, ORM2, APCS, C6, LBP, SAA4, C9, C7, CFI

Column: MSB-12-901-s005.xlsx-Sheet1-Unnamed_6
Caption: (HOMA‐IR) to investigate whether they were mirrored in the plasma proteome (Fig 5A–F and **Table EV4**)  Table EV4  Click here for additional data file
Genes (48): HPR, APOE, CPN2, APOD, A1BG, CP, SERPINF1, LBP, HP, PZP, F13A1, PON1, APOL1, PROS1, F2, CFB, KNG1, CFI, ATRN, SERPINA10, BCHE, ORM2, CPB2, AGT, LGALS3BP, CNDP1, HBA1, SERPIND1, C4BPB, C1R, PRG4, APOA1, APOC3, SAA1, APOC4, CFH, CA1, PROC, APOA4, CRP, VTN, C4B, ORM1, FN1, C3, AFM, APOB, APCS

Column: MSB-12-901-s005.xlsx-Sheet1-Unnamed_13
Caption: (HOMA‐IR) to investigate whether they were mirrored in the plasma proteome (Fig 5A–F and **Table EV4**)  Table EV4  Click here for additional data file
Genes (57): SERPINC1, ALB, CAMP, ITIH4, HRNR, SNCA, SERPINA3, YWHAB, PGLYRP2, ADIPOQ, GC, PZP, APOF, SELL, IGLL5, IL1RAP, ITIH3, CP, FHAD1, F11, C1RL, GSN, CLEC3B, QSOX1, C9, IGFBP2, ICAM2, LRG1, SERPINA1, SERPINA6, CFHR5, GPX3, CPN1, SELENOP, LYZ, A2M, SHBG, PBXIP1, C7, CD44, CD14, SERPING1, DBH, NCAM1, CRTAC1, CFD, SERPINF2, AZGP1, APOD, KRT16, CDH5, DDX3X, APOA1, NRP1, ECM1, VCAM1, C6

Column: MSB-12-901-s005.xlsx-Sheet1-Unnamed_14
Caption: (HOMA‐IR) to investigate whether they were mirrored in the plasma proteome (Fig 5A–F and **Table EV4**)  Table EV4  Click here for additional data file
Genes (21): NRP1, SHBG, LRG1, PBXIP1, FGA, C1RL, ITIH4, LCP1, ITIH3, SELENOP, SERPINC1, APOF, C9, ALB, SERPINA3, PGLS, MBL2, CPN1, CFD, IGLL5, SERPINA1

Column: MSB-12-901-s009.xlsx-Data-Unnamed_2; MSB-12-901-s009.xlsx-Data-Unnamed_336
Caption: MS‐based proteomic acquired LFQ intensities are available for all study participants and time points (**Table EV8**)  Table EV8  Click here for additional data file
Genes (545): MSN, CAVIN2, ITIH3, FLG2, CFH, SBSN, ARPC3, LTBP1, C7, DBH, PPIB, FABP5, PLEK, SERPINF1, PPBP, RPL5, PBXIP1, ADAMTS13, FCGBP, MERTK, LCAT, PAICS, F2, SRGN, HGFAC, YWHAB, TPI1, KNG1, HBD, KRT16, ANP32A, ECH1, HSPA8, HNRNPH1, PLG, RNPEP, ASNS, GANAB, IPO5, TAGLN2, PLXDC2, SAA2, MDH2, APOF, TST, HINT1, SERPINF2, RECQL, NAGLU, CLIC1, COL6A3, KLKB1, ORM1, IGFBP6, HBB, TPM4, TRAP1, MASP2, BPGM, PON1, C8G, PFN1, LDHB, LAMP2, PKM, VDAC1, OXCT1, CNTN1, PCYOX1, YWHAG, CORO1C, TFRC, NONO, CDH5, C8A, PZP, CA3, YWHAE, MBL2, RPS15, KRT6B, PSME1, ATXN10, VCAM1, ITGA2B, BIN2, COPS8, LASP1, RPL8, GP1BB, KRT4, HLA-B, APOC1, GPLD1, EIF2S3, F12, H4C1, FCGR3B, GCN1, CENPE, CCT2, SNCA, AGT, CFL1, PRDX2, C5, AZGP1, ITIH2, C1orf56, FLG, LRG1, MYL9, CCT5, C4A, C16orf46, KNL1, BST1, LMAN2, KPNB1, SERPINA11, PLEC, MYL6, IGLL5, SPP1, GC, TTR, KRT18, ADA2, EIF4B, KRT10, CCT8, RTN4, FGG, KRT9, SERPIND1, SERPINA1, C6, S100A7, PSMB1, SPTBN1, PLA2G7, DDX39B, APOA1, SOD1, BCHE, GPI, ECM1, KRT2, SPARCL1, RPLP1, CRTAC1, RNASE4, CD93, CP, LGALS1, IPO9, S100P, EIF3M, ACTN4, AKAP1, KRT5, ITGB3, PDIA6, AIFM1, AP2A1, DDX21, TXN, COTL1, OLFM1, PDLIM1, APOC4, FH, CA1, C1RL, F13A1, TKT, COX5B, CST3, DSP, WDR1, FUCA2, C1QA, TRIP13, GSN, MAPRE2, MAT1A, RBM8A, SET, KRT6C, VASN, CFI, APRT, YWHAZ, EIF3E, FUCA1, NOC2L, SH3BGRL, SERPING1, PTBP1, PFAS, APOL1, CLEC3B, CRP, FAH, APOC3, S100A11, SLC38A10, ENPEP, TNXB, PLS3, CKM, SH3BGRL3, BTD, EMCN, F9, PGLS, S100A4, GAPDH, EEF1G, DHX9, HLA-A, RPL10A, DNAJA3, IGFALS, SELENOP, NRP1, PRDX3, APOD, ENPP2, PRKDC, SOD3, MACROH2A1, CPB2, ASS1, HNRNPK, TCP1, CFB, PPIA, CALR, MMRN1, GPX3, C2, COL18A1, A1BG, AFM, TGFBI, P4HB, H3C15, S100A8, TUBA4A, EEF2, SLC7A5, ATP5F1B, MCAM, KRT14, LYVE1, C19orf33, IGFBP3, PTPRJ, VTN, CA2, CACNA2D1, TLN1, CD99, SAA1, HSPG2, FCN2, MDH1, SPTA1, RGN, FDPS, NCAM1, PGD, APOB, C9, PARVB, ALCAM, TPM1, RPS5, HEATR1, STIP1, ANPEP, RPS2, CSF1R, HNRNPA2B1, PRAP1, ANG, PGAM1, DLD, LPA, SERPINH1, SERPINA7, APOE, SERPINA6, PCSK9, F10, COLEC11, CFD, CNDP1, PHB1, CPN1, ACTN1, KRT17, AHCY, C4B, HSP90AA1, IL6ST, CRISP3, FCGR2A, KRT7, ARHGDIB, QSOX1, CGNL1, HSPA6, ALYREF, PSMA6, TMSB4X, PCBP1, SMU1, FBLN1, VASP, SPP2, PNP, CCT6A, GGH, F5, LCP1, HEG1, PVR, AK1, RBP4, DCTPP1, HSP90AB1, CTBS, PRDX6, LDHA, IGFBP5, PRDX1, GLRX3, CD44, PGLYRP2, VTA1, EPPK1, BLVRB, SNRPA, ITPR2, FHAD1, PSMD2, CPN2, PROZ, ARMH4, APOA2, MANF, XRCC5, ERH, TOMM20, F7, LGALS3BP, S100A12, MRPL12, HLA-C, HP, ENO1, CAP1, PSMA5, ALDOA, UBA1, PROC, PARK7, PA2G4, EIF4A2, SLC3A2, HABP2, CD14, SLC4A1, MYLK, TTLL12, TF, MB, CAPNS1, G3BP1, HSP90B1, CLTC, RPS6, S100A6, CFP, RPS12, TSN, EHD3, RBBP7, IGFBP2, PSMD13, PLTP, SMPDL3A, THBS1, CCT7, SND1, PON3, ORM2, CAPZA1, C1QB, FLNA, HNRNPL, NCAM2, SELENBP1, HNRNPU, HSPA5, FCN3, PIGR, PTGDS, VWF, SOD2, F11, APOH, SHBG, APOM, ITIH4, PDIA3, ALB, MAN1A1, HBA1, RSU1, VCP, FCGR3A, HPX, LUM, PGK1, C1R, C3, KPNA2, CTTN, CFHR5, AHSG, TUBB1, CLU, HSPD1, CD5L, CAT, HNRNPA3, PI16, AMBP, LYZ, FGB, IL1RAP, PSMD11, INPP5D, MINPP1, ICAM2, HRNR, PRG4, ALPL, STOM, C1QC, HSPA9, FGA, LBP, DPP4, CPS1, CARD9, CDH13, KRT1, SNRPB2, COMP, CAMP, APCS, H6PD, ANGPTL3, APOA4, SERPINA3, ERAP2, B2M, NME1, FETUB, GSTO1, CNTFR, PCBP2, FSCN1, C4BPA, NPM1, F13B, SF3A3, CORO1A, PROS1, ATP5MG, BTF3, BLMH, MYH9, VIM, HRG, PROCR, DDX3X, PEPD, A2M, EIF4A1, CHL1, GP1BA, RPS3A, CALD1, RPL9, APOA5, ADIPOQ, FASN, FN1, APMAP, NUCLEOLIN, C8B, HPR, ZYX, VNN1, CCT4, MATR3, LONP1, SELL, IGLL1, HNRNPM, SERPINC1, PTPRG, ILK, ALDOB, MASP1, FGL1, VCL, PRG2, CFHR1, C4BPB, NEO1, RBBP4, SPARC, SERPINA10, SERPINA5, ANK1, PEBP4, ATRN, MTPN, UBA2, C1QBP, C1S, PTPN12, S100A9, SERPINA4, LILRA3, ITIH1, KDELR2, FERMT3, HSPB1

Column: MSB-12-901-s002.xlsx-Sheet1-Unnamed_3
Caption: the group average more than twofold and 25% more than fivefold (Fig 2A and **Table EV1**)  Table EV1  Click here for additional data file
Genes (295): SELL, CAPZA1, FGB, WDR1, BCHE, FERMT3, KLKB1, FN1, ALB, SPARCL1, A1BG, PIGR, ITIH3, RPS3A, GPX3, PROCR, CSF1R, C8B, IL1RAP, C1QC, HBD, CA1, GGH, CAP1, SERPINA10, ICAM2, SERPINA3, LMAN2, LYVE1, CD14, C16orf46, CAVIN2, TF, CD5L, CA2, LPA, HPX, BLVRB, S100A8, PSMD13, LBP, PZP, APOA2, GAPDH, FETUB, YWHAZ, RBP4, HRG, AGT, CFD, KNG1, C1S, CAT, C1QB, APOC4, C3, PCYOX1, MASP1, FHAD1, FCN2, GSN, C4A, TRIP13, CFI, C1QA, HABP2, FUCA1, FCN3, PRDX2, SERPINF1, TTLL12, PVR, CALR, ORM2, MDH2, ATRN, APOL1, LGALS3BP, APOC1, C1R, F13A1, PPBP, C6, TTR, EEF2, F12, AZGP1, IGFBP2, ACTN1, LAMP2, MB, C5, CP, ECM1, F10, CD44, PON1, IGFALS, QSOX1, ITIH4, SERPING1, FGA, ITPR2, PRDX1, LDHB, C9, CENPE, DSP, MYH9, FGG, CFHR5, F7, HSPA5, IGFBP6, PRG4, CFHR1, COLEC11, DPP4, ITIH2, GP1BA, LASP1, GPLD1, PDLIM1, PRAP1, DDX3X, ORM1, TPM1, CFL1, LDHA, VNN1, F13B, MAN1A1, C4B, ADAMTS13, PLXDC2, LCAT, ATP5F1B, FLNA, HLA-A, F2, LCP1, SOD2, CST3, AMBP, CRP, TXN, VWF, DDX39B, VCAM1, SELENOP, SOD3, CLEC3B, HP, PGLYRP2, CPN2, HSPA8, CARD9, VTN, PROC, MMRN1, TGFBI, PFN1, CNTN1, SPTA1, LRG1, LYZ, C4BPB, A2M, SH3BGRL3, B2M, PROZ, SERPINF2, CAMP, PCSK9, PLTP, SERPINA1, INPP5D, NRP1, MYLK, FCGR3B, MYL6, FCGR3A, MBL2, APMAP, TFRC, UBA1, PBXIP1, HPR, FBLN1, CD99, HBB, THBS1, APOD, ITGA2B, HSP90B1, P4HB, C1orf56, AFM, CALD1, SERPIND1, CNDP1, PLG, TAGLN2, C2, LUM, ADIPOQ, DBH, GC, CRISP3, APOB, SERPINC1, CGNL1, CPN1, CDH5, OLFM1, ACTN4, ITGB3, HBA1, SERPINA7, FGL1, SPP2, LILRA3, PI16, HGFAC, LTBP1, TPM4, PKM, APOM, APOA4, NCAM1, TNXB, F9, IGLL1, C8G, S100A6, APOF, SERPINA5, BTD, HSPA9, KPNB1, PARK7, TMSB4X, PTGDS, S100A9, PPIA, CLU, CFP, STIP1, COMP, FCGBP, C1RL, TUBB1, CPB2, APOH, CRTAC1, ITIH1, AHSG, CFH, SNCA, SERPINA4, ENO1, APCS, HEG1, RPS12, APOE, MASP2, F11, VCL, IGLL5, IGFBP5, PROS1, IGFBP3, HRNR, APOA1, TLN1, TPI1, ALDOA, C8A, C7, C4BPA, HLA-C, SAA1, CHL1, ANPEP, HSPG2, SERPINA6, PLA2G7, SHBG, F5, CDH13, CFB, VASN, COL6A3, APOC3, CTBS

Column: MSB-12-901-s008.xlsx-Sheet1-Unnamed_10
Caption: generated some interesting trends in plasma protein expression; however, these were not statistically significant (**Table EV7**)  Table EV7  Click here for additional data file
Genes (14): HRNR, CAVIN2, HBB, CSF1R, C6, FCGR3B, TAGLN2, APOE, PSMD13, PKM, HBD, F13B, APOC3, CD5L

Column: MSB-12-901-s004.xlsx-Sheet1-Unnamed_3
Caption: protein levels; however, the magnitude of the changes was not large (Fig 3A and **Table EV3**)  Table EV3  Click here for additional data file
Genes (68): PRDX1, SHBG, PRG4, SERPINF2, C5, APOA1, SELL, CP, C6, FN1, GC, HP, GP1BA, PON1, SERPINC1, IGLL5, APCS, CNDP1, ALB, APOB, CLEC3B, PBXIP1, PLTP, APOF, LRG1, SAA1, SERPINF1, VTN, A2M, ITIH4, IL1RAP, SERPINA6, ORM2, MASP2, MINPP1, ITIH3, ECM1, CD14, SERPINA3, GPLD1, AFM, APOA4, RBP4, LGALS3BP, C3, NRP1, C7, CFI, SERPINA1, CRTAC1, ITIH2, CFD, FGA, APOC3, LYZ, APOA2, SERPIND1, KNG1, C9, SELENOP, F10, FCN3, F11, CD5L, FGB, GPX3, TTR, A1BG
